Source: Rummagene, which extracts columns of genes from supplementary tables. Genes are given as human symbols even where the study used another organism, and not in the table's order.

Genes (42): ADAMTS9, ARL6IP5, ATXN7, CADPS, CCDC6, CDH8, EOGT, ESR1, FABP6, FOXP3, FRMD4B, GXYLT2, GZMA, GZMK, HBS1L, HSD17B14, IL6ST, KBTBD8, LHFPL2, LRIG1, LYRM9, MAGI1, MATN1, MITF, MTMR4, NTNG1, PCDH11X, PPP4R2, PRICKLE2, PTPRG, SCAMP1, SGK1, SIK3, SLC27A6, SLC38A9, SLC44A5, ST3GAL3, SUCLG2, TAFA1, TMF1, TRPM3, UBA3
Column: main.nxml-Table_1-Symbol_gene

Paper: PMC12747192
